Paper: PMC10303134
Gene lists read by software from the paper's tables and supplementary files (Rummagene). Names were converted to human gene symbols, whatever the organism studied; row order is not kept.

Column: DataSheet_1.docx-1-Gene
Caption: cases (see the Methods section for details). We applied a variant prioritization strategy ( **Figure S1**)  Click here for additional data file
Genes (27): ITGB5 PXDNL ARAP2 UHRF2 SEPTIN14 ATP12A ANKRD36C CEP350 AVL9 ZFYVE19 HIF1A GATM OR2A14 CD163L1 TRMT11 LIPC CFTR SBNO1 ABCB6 PAM FBXO24 CFAP251 THBS4 RPS3A NRDE2 ZNF799 CCNO

Column: DataSheet_1.docx-5-Gene
Caption: cases (see the Methods section for details). We applied a variant prioritization strategy ( **Figure S1**)  Click here for additional data file
Genes (21): NR3C1 SDHD BRAF PRKAR1A GPR101 PAM ATRX AIP SDHB MAX MEN1 USP48 SF3B1 PIK3CA CABLES1 GNAS DICER1 SDHA USP8 SDHC CDKN1B
